Paper: PMC11500050
Source: Rummagene, which extracts columns of genes from supplementary tables. Genes are given as human symbols even where the study used another organism, and not in the table's order.

Column: iovs-65-12-32_s002.pdf-42-Unnamed_0
Genes (12): C8G, EPS8L2, FNDC3B, GATD1, INTS8, INVS, KAZALD1, KIF6, LCN12, LCNL1, PKHD1, TP53INP1

Column: iovs-65-12-32_s002.pdf-43-PIDD
Genes (9): ALDH3A1, CAMTA2, ENO3, HOXB1, MINK1, PNPLA2, SLC39A13, SLC52A1, SMAD3

Column: iovs-65-12-32_s002.pdf-46-RP5-1018K9_1
Genes (10): FNDC3B, FST, KIF6, LOX, LRP1B, MOCS2, PLD1, RBMS3, SRFBP1, TMEM212

Column: iovs-65-12-32_s002.pdf-47-PKHD1
Genes (12): CCNE2, CFAP418, DPY19L4, ENTPD4, INTS8, NDUFAF6, PLEKHF2, RNGTT, SLC25A37, SRSF12, TFAP2B, TP53INP1

Column: iovs-65-12-32_s002.pdf-49-C9orf141
Genes (16): ABITRAM, AJM1, CLIC3, COL5A1, DPP7, EDF1, ERP44, FBXW5, GRIN1, INVS, LCN12, LCNL1, MAN1B1, MSANTD3, NELFB, PAXX

Column: iovs-65-12-32_s002.pdf-240-CELF1
Genes (17): CEND1, CHID1, CRACR2B, DDB2, EPS8L2, FAM180B, FNBP4, GATD1, KBTBD4, KRTAP5-3, MADD, MTCH2, MYBPC3, NDUFS3, NR1H3, NUP160, PACSIN3

Column: iovs-65-12-32_s002.pdf-295-SNORA52
Genes (13): BORA, CELA1, DIS3, ELF1, FOXO1, GALNT6, KLF5, MTRF1, NAA16, POU6F1, SPI1, TALDO1, TMEM80

Column: iovs-65-12-32_s002.pdf-469-Unnamed_0
Genes (15): CDK5RAP3, CHRNE, COL1A1, COPZ2, CXCL16, ENO3, GGT6, GP1BA, HOXB1, HOXB2, HOXB3, HOXB4, HOXB5, HOXB6, HOXB7

Column: iovs-65-12-32_s002.pdf-672-HOXB8
Genes (11): HOXB9, INCA1, KIF1C, MINK1, MIS12, NF1, NUP88, PFN1, PLD2, PNPO, RAB11FIP4

Column: iovs-65-12-32_s002.pdf-674-RP5-1050D4_5
Genes (16): RPAIN, SCIMP, SCRN2, SGCA, SKAP1, SLC25A11, SLC47A1, SLC47A2, SLC52A1, SNX11, SP6, SPAG7, TBKBP1, ULK2, USP6, XYLT2

Column: iovs-65-12-32_s002.pdf-682-Gene
Genes (17): ABCA2, ALDH3A1, AP4E1, CAMTA2, CD46, CELF1, CLIC3, EIF3A, ENO3, EPS8L2, ERP44, FNBP4, FNDC3B, GALNT6, GP1BA, HOXB2, INVS

Column: iovs-65-12-32_s002.pdf-691-IQCH
Genes (13): KAZALD1, LOX, MINK1, NANOS1, RNF167, RNGTT, RPLP2, SKAP1, SLC25A22, SLC47A2, SMAD3, STK35, TP53INP1

Column: iovs-65-12-32_s002.pdf-693-COL1A1
Genes (5): C8G, COL1A1, GRIN1, MOCS2, ULK2
